Paper: PMC5021091
Gene lists read by software from the paper's tables and supplementary files (Rummagene). Names were converted to human gene symbols, whatever the organism studied; row order is not kept.

Column: JCB_201512010_TableS1.xlsx-Sheet1-Gene
Caption: Table S1 (Excel file)
Genes (137): ABR, AKAP13, ALS2, ARAP1, ARAP2, ARAP3, ARHGAP1, ARHGAP10, ARHGAP11A, ARHGAP11B, ARHGAP12, ARHGAP15, ARHGAP17, ARHGAP18, ARHGAP19, ARHGAP20, ARHGAP22, ARHGAP23, ARHGAP24, ARHGAP25, ARHGAP26, ARHGAP27, ARHGAP28, ARHGAP29, ARHGAP30, ARHGAP31, ARHGAP32, ARHGAP33, ARHGAP35, ARHGAP36, ARHGAP39, ARHGAP4, ARHGAP40, ARHGAP42, ARHGAP44, ARHGAP45, ARHGAP5, ARHGAP6, ARHGAP8, ARHGAP9, ARHGEF1, ARHGEF10, ARHGEF10L, ARHGEF11, ARHGEF12, ARHGEF15, ARHGEF16, ARHGEF17, ARHGEF18, ARHGEF19, ARHGEF2, ARHGEF25, ARHGEF26, ARHGEF28, ARHGEF3, ARHGEF33, ARHGEF38, ARHGEF39, ARHGEF4, ARHGEF5, ARHGEF6, ARHGEF7, ARHGEF9, CHN1, CHN2, DEPDC1, DEPDC1B, DLC1, DNMBP, DOCK1, DOCK10, DOCK11, DOCK2, DOCK3, DOCK4, DOCK5, DOCK6, DOCK7, DOCK8, DOCK9, ECT2, ECT2L, ELMO1, ELMO2, ELMO3, FAM13A, FAM13B, FARP1, FARP2, FGD1, FGD2, FGD3, FGD4, FGD5, FGD6, GMIP, ITSN1, ITSN2, MCF2, MCF2L, MCF2L2, MYO9A, MYO9B, NET1, NGEF, OPHN1, PIK3R1, PIK3R2, PLEKHG1, PLEKHG3, PLEKHG4, PLEKHG4B, PLEKHG5, PLEKHG6, PREX1, PREX2, RACGAP1, RALBP1, RASGRF1, RASGRF2, SH3BP1, SOS1, SOS2, SPATA13, SRGAP1, SRGAP2, SRGAP3, STARD13, STARD8, SYDE1, SYDE2, TAGAP, TIAM1, TIAM2, VAV1, VAV2, VAV3
